Paper: PMC2629782
Source: Rummagene, which extracts columns of genes from supplementary tables. Genes are given as human symbols even where the study used another organism, and not in the table's order.

Column: 1471-2164-9-591-S10.xls-Sheet1-Unnamed_4
Caption: in common between these datasets and our own data [see Additional files 8, 9, **10**]  Additional file 10List of genes common to luminal cell subpopulations and previously published luminal datasets. The table lists those luminal genes found in previously published datasets which were also found the luminal populations in the current study  Click here for file
Genes (25): PLCE1 LYN KRT18 ALDH1A3 LDAF1 ANXA1 KRT8 PROM1 PODXL ST14 TC2N COL5A2 AREG SPINT1 GABRP TNF SLC6A14 CLU KRT7 CLDN1 PDZK1IP1 PRSS8 TMC4 NECTIN4 ITGB8

Column: 1471-2164-9-591-S10.xls-Sheet1-Unnamed_8
Genes (12): TNFAIP2 PRSS8 WFDC2 MGLL MELTF ERBB3 PLPP2 MUC1 ATP1B1 NHERF1 LGALS3 CLDN4

Column: 1471-2164-9-591-S10.xls-Sheet1-Unnamed_12
Genes (68): TTC9 SYTL2 TMC4 RAB11FIP1 TNFAIP2 KRT7 PKP2 LGALS3 PLPP2 GPSM3 CLMN SCARB2 TSPAN1 MUC20 MLPH ATP6V1D PIK3CB IFIH1 WNT5A TOM1L1 MAL2 CELF2 RAB3IP RSAD2 MYH14 ALDH1A3 MATN2 NHERF1 CLDN4 AFDN CLDN3 CLDN1 MELTF SPINT1 CTSH ANXA4 MUC1 USP18 GSN FOLR1 DAPP1 CGN PADI2 FOXA1 MYCBP MYB SLCO2A1 NFE2L3 NPAS2 SLC15A2 GAD1 EPS15 ITGB8 DUSP4 PTGER2 NFATC2 MCF2L IRAK2 SYNPO RAB27B PDE9A PRSS8 SH2D4A ATP1B1 MGLL GPX3 LY6D HBS1L

Column: 1471-2164-9-591.nxml--Constituent_hubs
Caption: files 14 and 15: the TLR (nodes TLR4, LY96 and CD14), KIT (nodes KIT, ERBB**3**)  Summary of modules from luminal networksCD14LY96TLR4CD82ERBB3GRB7KITKRT8KRT18LYNMUC1TECBCL2BIKBNIPLCCL2CCL5FASRPS6KA5TNFCRELD1ESR1GADD45GGIPC2KRT19MYCBPPGRPTNSTC2WFDC2EPHB6MLLT4NRXN4COL8A1EFEMP2FGBFGG
Genes (36): WFDC2 TNF CD82 FGB BCL2 EPHB6 GADD45G GRB7 LY96 KRT19 KRT8 CCL5 AFDN MYCBP STC2 KRT18 EFEMP2 ERBB3 PGR GIPC2 MUC1 ESR1 FGG BNIPL RPS6KA5 CCL2 PTN COL8A1 KIT BIK TLR4 LYN FAS CD14 TEC CRELD1

Column: 1471-2164-9-591-S18.xls-Sheet1-Distribution_in_Basal_myoepithelial_Luminal_ER-_and_Luminal_ER_cells_of_estrogen-responsive_genes_from_previously_published_datasets
Caption: lists of genes expressed in the epithelial subpopulations [22-24]. The results [see Additional file **18**]  Additional file 18List of genes common to mammary cell subpopulations and previously published datasets of estrogen-responsive genes. The table lists estrogen-responsive genes identified in previously published datasets which were also found in the mammary epithelial cell subpopulations in the current study  Click here for file
Genes (8): KRT6A FXYD5 KRT19 CLDN4 KRT5 KRT7 KCNN4 TACSTD2

Column: 1471-2164-9-591-S18.xls-Sheet1-Unnamed_4
Genes (12): HSPG2 VCAN FN1 ME1 BGN MYB KRT19 SERPINH1 COL6A1 CCL2 AREG AGR2

Column: 1471-2164-9-591-S18.xls-Sheet1-Unnamed_8
Genes (12): GLRB ELL2 PTGER3 MYB STC2 AREG CXCL12 EGR3 IGFBP5 IGFBP4 GADD45B MYC

Column: 1471-2164-9-591-S18.xls-Sheet1-Unnamed_12
Genes (43): SEMA6A GALNT4 LDHB PADI3 CHSY1 MAPT SLC1A1 SLC39A8 EGR3 TIAM1 MYC HSPB8 IL17RB TWNK OLFM1 IGF1R TACC3 ZBTB24 CD70 KCNK5 AREG SNX24 IGFBP4 PDLIM3 GPSM2 MYB AP1S2 MBNL1 ENPP2 PANX1 PLOD2 DDX28 NUP210 RCN3 ABHD2 ATP2A2 CXCL12 ABAT SEMA3C LRIG1 STC2 PGR GADD45B

Column: 1471-2164-9-591-S9.xls-Sheet1-Unnamed_4
Caption: studies which have used a cell separation approach to isolate mouse [6] or human [27-2**9**]  Additional file 9List of genes common to basal/myoepithelial cells and previously published basal or myoepithelial datasets. The table lists those basal/myoepithelial genes found in previously published datasets which were also found the basal/myoepithelial population in the current study  Click here for file
Genes (89): TAGLN DCN COL1A1 EPAS1 LUM MMP3 BGN NR4A3 COL7A1 COL3A1 CXXC5 C1R TGFBI PXDN ADAMTS1 ENPP2 COL4A1 IGFBP7 THY1 TWIST1 ICAM1 TFPI KRT17 SPARC SOCS3 SPON2 IGFBP5 COL6A1 HTRA1 VIM CKB COL1A2 C1S SCARF2 ITM2C COL4A2 CNN1 MMP14 SLC7A2 CSRP2 BOC COL18A1 FBLN1 LMO4 SERPINB9 ANGPTL2 TNFAIP6 FBN1 SERPINH1 TBX2 EDNRA LGALS1 TIMP3 ITM2A CHSY1 SYNPO GADD45B IGFBP4 CRISPLD2 FMOD PDGFRB LAMC1 MATN2 GADD45G PMP22 SERPING1 CXCL12 CCL2 GJA1 EDNRB DLL1 MYL9 ACVR1B GSN TPM2 COL5A3 ADAMTS9 FSCN1 POSTN SDF4 ACTA2 PROS1 EGR3 ID3 IFITM1 SERPINF1 CPXM1 IGFBP2 COL6A2

Column: 1471-2164-9-591-S9.xls-Sheet1-Unnamed_8
Genes (11): MMP3 TP63 CAV1 COL1A1 TRIM29 SPARC JAG1 PTHLH ID3 DKK3 LGALS7

Column: 1471-2164-9-591-S9.xls-Sheet1-Unnamed_12
Genes (119): SPON1 ITM2C SPHK1 PLPP1 SERPINH1 PMP22 MMP3 TP63 PGF MYLK EPHB6 ELOVL4 MARK1 ROBO1 PDE7A CCND2 SEMA6A COL5A2 SH3BGR SERPING1 NR4A2 GYPC NFIL3 JAM2 IFITM1 KRT15 COL3A1 PCDHGC3 PLPP3 SORBS1 CAVIN2 FKBP10 SPARC EXT1 ITPKB COL11A1 ITGA1 MYH11 LHFPL6 THY1 LAMA1 CPNE8 JAG1 JAG2 EPAS1 ME3 TPM2 FGFR2 SSBP2 KRT14 ITM2A LUM ETV1 COL17A1 VIM SLC27A3 SYNPO2 TRAF5 ID4 SEMA5A PCDH7 NDN SULF1 TRPV6 FZD3 FGF1 COL6A1 LRIG3 CXCL14 RAB39B CAV1 SOSTDC1 CDH13 ATP2A2 MME POSTN MAF COL7A1 GSTM2 MCAM OLFM4 TENM2 TIMP3 LAMB3 SHC4 KLHL29 LGALS7 TNFAIP6 F2R DKK3 IGFBP2 KRT17 VSNL1 COL9A3 GPC6 GJA1 FST DLL1 MGP COL4A6 IRX4 BICC1 FBN2 PPP2R2B CHSY1 CNN1 CCN4 KCTD15 DCN ACKR3 COL1A2 SYNM GSTM1 NUDT11 ANTXR1 TRIM29 DUSP6 MAOB PRRX1
